Paper: PMC11083682
Gene lists read by software from the paper's tables and supplementary files (Rummagene). Names were converted to human gene symbols, whatever the organism studied; row order is not kept.

Column: ijms-25-04677.nxml-Table_1-Cellular_Proteins
Genes (24): CHD6, ACE2, NLRX1, MDM2, TRAF6, MAVS, IRF7, SOD1, OTUB1, IFNGR1, HDAC4, JAK1, HDAC2, IFNLR1, DNMT3B, IFNAR1, HDAC1, GPS2, HDAC6, CFTR, MOV10, DDX3X, SSU72, SGPL1

Column: ijms-25-04677.nxml-Table_1-Relevant_E3_Ubiquitin_Ligase
Genes (6): TRIM21, KEAP1, NDP, RNF5, FBXO45, FBXO6
